Gene lists read by software from the paper's tables and supplementary files (Rummagene). Names were converted to human gene symbols, whatever the organism studied; row order is not kept.

Genes (44): HOXC10, TMEM98, NDN, SIRPB1, EPB41L3, IRAK3, CCL2, MYOM2, MMP2, NRXN3, HOXC9, NFIA, FPR1, LPL, PID1, SCN8A, LDB2, IL18R1, OR2W3, IL7R, HENMT1, ENPP2, MPZL3, GPNMB, SERPINB2, GBP2, LIFR, SERPINB7, CD163L1, STEAP2, EPDR1, NOX4, PDE1C, DHRS7, SPATC1L, FBN2, HOXC11, KIRREL3, TIMP3, FDCSP, AMTN, LAMA2, TLR2, SPTLC3
Column: NIHMS965515-supplement-10.xlsx-Sheet1-Supple_Tab_4A_Down-regulated_genes_with_promoter_hypomethylation_by_IDH1_R132H_WT
Caption: downregulated with promoter hypomethylation (39 genes, 15%) and upregulated with promoter hypomethylation (5 genes) (**Supplemental Table 4**)

Genes (50): NGEF, KCNB1, TMTC1, TEX15, NPAS1, DNAI3, PRICKLE1, CYRIA, PDGFRA, IGFBP2, IL6R, ATCAY, EML5, SLC6A17, DOC2A, TIPARP, ANKRD13B, GAD1, SDC2, TPD52L1, ZNF347, AHNAK2, MATK, ITGB4, MRAP2, PDE4A, GALNT16, GDF6, MCOLN3, DNAH3, SMPDL3B, WNT2B, TCN2, ZNF93, DOK1, NLRP1, ATP1A3, BATF3, B3GALT1, RRAGD, LAMA1, NPR3, SLC6A5, CDKN1B, INA, DNAJC6, PLCH2, FAM89A, BOC, DSC2
Column: NIHMS965515-supplement-9.xlsx-Sheet1-Supple_Tab_3_Up-regulated_genes_with_promoter_hypermethylation_by_IDH1_R132H_WT
Caption: Supplemental Table 2 and supplemental Fig. 4a; upregulated with promoter hypermethylation (51 genes, 20%, **Supplemental Table 3**)

Genes (15): IGFBP6, HES1, GAPDH, HEYL, MATN3, BST1, TNC, HEY1, CCL2, TNFRSF1B, ICAM1, PDGFRB, TAGLN, YAP1, COL6A2
Column: NIHMS965515-supplement-11.xlsx-Sheet1-Supple_Tab_5_Primers_used_for_RT-PCR
Caption: detection system (Bio-Rad, Hercules, CA). Primer sequences used in this study were listed in **Supplemental Table 5**

Genes (152): ANKRD13D, CHRNA9, PANX2, CARD6, NINL, SSH3, FAM89B, CABYR, STRA6, FAS, TRPC4, BMPER, LAMA5, CXCL1, TNFAIP6, TUBB2B, NME3, CTSF, ZNF513, STC1, LCTL, ROBO1, TGM2, YPEL3, TNFSF15, RELB, MSTN, A4GALT, ANKDD1A, ADAMTS2, PARD3B, PKP3, RND2, CCL20, PTPRH, ABTB3, LRRC3, EHBP1L1, CSF3, NFATC4, PLCD1, ANGPTL4, TTYH2, CPXM1, KITLG, NEURL1B, IL32, TMEM200A, TRIML2, ACADS, BST1, DENND1B, JPH2, ZNF626, FERMT1, MEDAG, ADAMTSL4, IL1R1, OSMR, NMB, TPST1, SH3BP1, C1R, TNFRSF1B, PDE4B, RBM23, KCNJ12, S1PR3, SEPTIN5, LOXL4, MAP4K2, XKR8, TNFRSF9, CREB3L1, RRAD, PTGIR, TAGLN, FAHD2B, MMP14, PDGFRB, PAQR7, TRAF5, HNF1B, TLR3, TINAGL1, C8orf88, ADPRH, IL11, OBSCN, PTGES, HTRA3, CASP10, DPP4, AOX1, RNF207, UBA7, BDKRB1, ENG, MATN3, WNT5A, MEOX1, GPX3, DIO2, FBLIM1, AGPAT3, ASS1, GALNT6, TENM3, PLA2R1, H2BC3, SHANK2, PTPN13, SLC45A3, ARHGDIB, PYCARD, PTPRN, NRP2, COL6A2, MFAP2, SAA1, TNC, APCDD1L, HCLS1, TRPV3, ADAM23, SYTL3, VEGFC, ARHGEF4, SPINT1, WT1, ARAP3, ITGA4, BCL2A1, NFATC2, ZNF365, ELF3, MDK, CLMB, HEYL, PLEKHO1, KRT17, ABCB1, PODXL2, TMEM154, H4C4, AEBP1, SMOX, LAMA4, ALDH2, P2RX7, FAM167A, GSTM2
Column: NIHMS965515-supplement-8.xlsx-Sheet1-Supple_Tab_2_Down-regulated_genes_with_promoter_hypermethylation_by_IDH1_R132H_WT
Caption: genes into 4 categories (Fig. 2i), namely downregulated with promoter hypermethylation (156 genes, 62%, **Supplemental Table 2**)

Paper: PMC6590918
